Paper: PMC11065998
Gene lists read by software from the paper's tables and supplementary files (Rummagene). Names were converted to human gene symbols, whatever the organism studied; row order is not kept.

Column: 41467_2024_47886_MOESM2_ESM.pdf-13-APOBEC3A
Genes (6): APOBEC3G, APOBEC3F, APOBEC3C, APOBEC3D, APOBEC3B, APOBEC3H

Column: 41467_2024_47886_MOESM4_ESM.xlsx-Sheet1-Unnamed_3
Genes (23): SPACA7, ZNF831, PRLHR, TRPM5, ACSS3, CD300LF, KCTD15, PRDM16, CTNND2, FLT1, CUX2, C1orf174, RBFOX3, MYT1L, PCDH10, DSCAML1, FOXN3, ZNF132, ID1, MVB12B, CDH4, CTNNA3, CA6

Column: 41467_2024_47886_MOESM4_ESM.xlsx-Sheet1-Unnamed_4
Genes (24): CTNND2, MVB12B, FLT1, KCTD15, PCDH10, CTNNA3, PRDM16, RBFOX3, CD300LF, ASIC2, PRLHR, MYT1L, DSCAML1, TRPM5, CDH4, C1orf174, ACSS3, CA6, SPACA7, CUX2, ID1, ZNF132, FOXN3, ZNF831

Column: 41467_2024_47886_MOESM5_ESM.xlsx-Sheet1-Unnamed_4
Genes (567): SLC15A5, OC90, EVC2, SLC33A2, PPP1R42, FBXL7, PKHD1L1, BRF2, CLNK, FER1L6, CRH, TAF2, SLCO1B1, RBPJ, TGS1, RERGL, DGAT1, CHRNA6, CCDC141, GUCY1B1, RGS22, ARHGAP5, ARHGAP10, OSGEPL1, PIK3C2G, FBXL6, P3H2, KCNJ8, SLC20A2, SPX, ZFAT, TMEM70, ENPP6, CHST13, PXDNL, IGSF10, CDH6, MRPL13, PHF20L1, COL5A2, GGH, LYNX1-SLURP2, MND1, RWDD4, FGA, WDR97, DECR1, CLPTM1L, IKBKB, SPOCK3, EGLN3, SLC7A13, CFAP90, SUCNR1, ZNF385B, RAD54B, IRX4, ARC, NKX2-1, SI, CTSO, PPP2R2C, DCAF13, ZMAT4, CDH17, LY6H, MTMR12, TG, MYO10, MBIP, PLCZ1, TONSL, PRDM9, ASNSD1, POU4F2, MROH6, GSDMD, LYNX1, FASTKD3, VPS28, TRHR, ENPP2, THAP1, FGG, GUCY1A1, NEK1, COLEC10, CHCHD7, REELD1, TP53INP1, MEOX2, GALNT3, SHARPIN, ZFTRAF1, GLI4, ADAMTS16, RAD21, GPAA1, ARAP2, SFRP2, BAZ1A, KCNK9, RMDN1, CPA6, CFAP184, ATP6V0D2, ZFHX4, PSMA6, SLC6A3, MAPK15, ATAD2, PPDPFL, RECQL, SBSPON, EPPK1, SLURP1, CCDC166, NDUFS6, BHLHE22, AADACL2, SMIM19, EXOSC4, GPM6A, TERT, RBM46, DEPTOR, PIP4P2, LRRC69, GLRA3, CDH9, AP3M2, NDUFAF6, MFAP3L, FGB, ANXA13, ZNF7, XKR4, WDR75, CFL2, DROSHA, TTC29, FSBP, EMC2, PDZD2, IGFBP7, LIMCH1, CPNE3, CLDN24, ERLIN2, GALNTL6, ZNF622, PTP4A3, DCAF4L1, MTFR1, SLC2A9, PAX9, OTULIN, TXNRD3, PMS1, SESTD1, PARP10, SRD5A1, SCRT1, IAPP, ARMC1, ZXDC, RALGAPA1, CYP11B1, P2RY12, HHLA1, PDE7A, CYTL1, ZNF707, OPLAH, DCHS2, SUB1, OTULINL, CYP11B2, PRORP, COL3A1, PENK, YIPF7, PCMTD1, TRPA1, AGMO, ASIC5, GYS2, TIGD5, CLVS1, FOXA1, SLC52A2, RETREG1, CDH12, ANKAR, ALKAL1, VXN, TRIML1, S100P, PHOX2B, MARCHF11, GOLT1B, STOX2, COL22A1, GUF1, MTRR, CWC22, SLC10A7, NKX2-8, CDH18, INTS8, PDGFC, MRFAP1, DCAF4L2, CYP7B1, P2RY14, GFUS, PRIMPOL, HPGD, TOX, UTP23, AKAP19, C8orf82, GALNT7, LRAT, ZNF696, ZC3H3, SLITRK3, GPR20, GSDMC, ZNF34, MYC, SLC6A18, ZNF518B, GPR171, TRAPPC11, ATP6V1C1, GNPDA2, TERF1, NAPRT, SLC25A32, CPSF1, DKK4, RIMS2, LY6E, UGT3A1, PRMT9, PRLR, SLC41A3, HGH1, MROH1, KCNQ3, UBE2W, PLPBP, VCPIP1, IDO2, SLC30A9, RALYL, KCNV1, APBB2, BPNT2, SCRIB, HSF1, CDKN2AIP, PUF60, ADCK5, VDAC3, SLC40A1, DSCC1, MAN2B2, LRRC14, CCKAR, ABLIM2, CHRAC1, SYBU, TRIQK, SLC6A19, ZFR, SEMA5A, SCN2A, CSMD3, MMP16, MYBL1, DNAAF11, CLDN22, DNAJC5B, LRRC24, RRS1, AADAC, MAF1, CASP3, EDNRA, TMEM184C, TMEM33, MIPOL1, PHF14, MAFA, ZFPM2, STK32B, ESRP1, RECQL4, AGO2, SLC30A8, ADRB3, ZNF703, MED12L, TENT4A, CLCN3, HPF1, ZNF16, FZD6, FAM91A1, TLL1, ZHX1, C8orf76, CFAP100, TTC21B, SDR16C5, JRK, IL7R, KBTBD8, CSRNP3, ZFP41, CEP44, ABCC9, DNAH5, CNBD1, RNF150, LMO3, TAS2R1, UROC1, CNGB3, NTAQ1, SLC39A4, LDHB, TRAPPC9, CENPU, TRIM55, KCNB2, EAPP, HMGB2, ZNF517, GPIHBP1, FAM177A1, NOAZFP, INSM2, COL14A1, ZHX2, ALDH1L1, DCLK2, JAKMIP1, KHDRBS3, PTK2, NBN, C5orf22, TRIO, TLR2, COPS5, PREX2, LY6D, MGST1, VIRMA, TBC1D19, RPL8, MAP9, PLAG1, ENY2, TP63, IRX1, ANGPT1, ADCY8, BRMS1L, EFR3A, LSM6, STIM2, IL15, PSAPL1, FBXO8, TMEM131L, SAP30, SACK1H, CRMP1, KIFC2, WWC2, POLR2B, PSCA, AKAP6, LYPD2, IRX2, ING2, NFKBIA, ORMDL1, CTNND2, TMEM71, SLCO1A2, WDR1, UCHL1, UBE2QL1, ZFP42, KLHL38, FSTL5, ST18, TRPS1, BOP1, VPS13B, ICE1, SH3RF1, ADGRB1, ZNF623, C4orf50, HAS2, COMMD5, C8orf89, PPP2R3C, SPTSSA, INPP4B, CAPZA3, CYC1, CBR4, TCIM, MRPL36, TMEM68, LY6K, COX6C, GRPEL1, MAL2, SCRG1, PPP1R16A, SCN3A, TCF24, CYRIB, RSPO2, SCN1A, WWP1, GPT, HOOK3, DPY19L4, SNX6, RPS20, TADA2B, CTHRC1, NPY2R, AFAP1, TBC1D31, ANKH, BAALC, STAU2, LY96, AARD, SACK1A, SORCS2, NUDCD1, SCX, EBAG9, TSNARE1, EVC, AADAT, TBC1D14, IQANK1, FBXO32, ASPH, PEX2, LRATD2, MCMDC2, PYROXD1, LRBA, EIF3H, TMEM64, TTC6, NRBP2, BLOC1S4, SLC25A21, RNF170, NPR3, PYCR3, ARFGEF1, RHPN1, GOT1L1, WFS1, ZHX1-C8orf76, LPCAT1, KAT6A, CAPSL, MED10, SGK3, EEF1D, ADCY2, PLRG1, GML, THEM6, EIF3E, RNF175, LYN, AGXT2, SLURP2, SNTB1, OXR1, RDH10, OTUD6B, GRXCR1, POLB, ARHGAP39, MTBP, NKD2, KLF15, PKIA, NAALADL2, CALB1, HAND2, ABRA, SRP54, LY6L, GPR87, NPAS3, NSUN2, P2RY13, TDO2, ADGRA2, MRFAP1L1, ACSL1, GEM, CHCHD6, SUCLG2, GOLPH3, PLAT, SPEF2, POU5F1B, PLXNA1, TOP1MT, CSPP1, CCNE2, DERA, GRINA, FAM135B, MAB21L2, SLC45A4, CHRNB3, ZC2HC1A, ZNF251, RAB11FIP1, TRIML2, DENND3, MOS, IL7, ADHFE1, KIAA0232, FOXH1, RPL7, RUNX1T1, ADAM29, SLC12A7, PLEC, YTHDF3, THSD7A, ELOC, NECAB1, TPRG1, SPATC1, TRIM2, BCHE, RB1CC1, ZNF250, C8orf88, DERL1, PSKH2, NPBWR1, IRF2, CATSPERQ
